Source: Rummagene, which extracts columns of genes from supplementary tables. Genes are given as human symbols even where the study used another organism, and not in the table's order.

Genes (99): CCN4, IL21, CXCL3, EGLN3, SPRR2E, RGS1, IL12RB1, ARHGDIG, IL3, ASNS, IL31, CXCL2, OSM, IFNG, IRAG2, MIF, ECSCR, ERO1A, CCL7, IL13, CCL3, ST6GALNAC4, TNFSF14, CCL1, IL27, XCL1, IL22, ELL2, ACY1, ETV6, TIMP1, SLC13A3, HBEGF, STC2, C1QTNF12, IL9, LAP3, IL2, CHCHD4, HIRIP3, AREG, GZMB, CASP6, ACOT7, CCN5, LAD1, BATF2, COQ4, IL10, POLR3G, IL17A, CD200, NRN1, GADD45B, ICOS, PLA2G12A, BATF, SERPINB9, AGPAT4, ATF3, IL6, INHBA, IL17F, GALK1, TNFSF8, NDRG1, MYC, PPA1, YWHAG, TMEM97, ZBTB32, RBPJ, CCR8, SDF4, HSPA5, HEMK1, IL5, TLCD1, CCL4, CRABP2, MRPS2, IL4, STAT5A, CCL20, SLAMF7, TIGIT, DDT, ZEB2, TIMM10, PENK, CCND2, GSTT2, PLAGL2, TNIP3, CSF2, ABHD14A, IL24, LAG3, CISH
Column: JEM_20150363.nxml--Gene
Caption: a more than twofold diminution in Ocab−/− cells compared with WT (Fig. 2 B, **Table 1**)  Top differentially down-regulated genes in Re-stim OCA-B/Pou2af1-deficient T cells relative to WTCCL1GZMBIL9IFNGPENKIL3IL5IL22IL17ACCL4INHBAIL2CCL3IL13IL24IL10LAG3ZBTB32CXCL2CRABP2IL6TIGITTIMP1RGS1ERO1L0610010O12RIKSERPINB6BCSF2IL4TNFRSF4 (OX40)SLAMF7CCL7IL21EGLN3CCL20CISHIL17FIL31IL2RA (CD25)SERPINB9OSMBATFFAM132AASNSDDTWISP2CASP6TNFSF8CXCL3IL27HEMK1CD200BC048355NRN1CTLA4 (CD152)TBX21 (TBET)AGPAT4LRMPCD70 (TNFSF7)XCL10610007P14RIKBATF2ACOT7ARHGDIGCCR8ABHD14ATNFSF14HBEGFSTC2ZEB2PLA2G12ATNIP3ACY1GSTT2SPRR2ESTAT5AGALK1SDF4MRPS2TIMM10IL12RB1SLC13A3ST6GALNAC4RBPSUH-RS3WISP1ETV6POLR3GAREGHIRIP3TLCD1PLAGL2NDRG1ICOSMYCCCND2RBPJMIFELL2PPA1COQ4LAP3GADD45BECSCRCHCHD4ATF3LAD1TMEM97HSPA5YWHAG1810029B16RIK

Paper: PMC4647264
